Paper: PMC8150712
Source: Rummagene, which extracts columns of genes from supplementary tables. Genes are given as human symbols even where the study used another organism, and not in the table's order.

Column: viruses-13-00897.nxml--Protein
Caption: these requirements “perturbators”. In total, we identified 24 perturbators which fulfill these requirements. In **Table 2**  Proteins found here to be perturbators of PD-VPs. Biological functions are reproduced from Gordon et al. [65] and the data about protein and RNA expressions are taken from The Human Protein Atlas [77] (https://www.proteinatlas.org/ accessed on 15 December 2020). See Methods for detailsBRD4CEP350CSNK2A2ECSITG3BP1HDAC2ITGB1LARP7MARK2NUP88NUTF2OS9PRKACAPRKAR2APRKAR2BRAB1ARAB14RAE1RHOARTN4SCCPDHVPS11VPS39
Genes (23): VPS39, G3BP1, PRKAR2B, CEP350, RAE1, LARP7, OS9, ITGB1, PRKAR2A, NUP88, NUTF2, RAB1A, RAB14, VPS11, CSNK2A2, RHOA, ECSIT, SCCPDH, MARK2, BRD4, PRKACA, HDAC2, RTN4
